Gene lists read by software from the paper's tables and supplementary files (Rummagene). Names were converted to human gene symbols, whatever the organism studied; row order is not kept.

Genes (240): ABCC1 ACO1 ACSF2 ACSL3 ACSL4 ACVR1B AGPAT3 AIFM2 AKR1C1 AKR1C2 AKR1C3 ALB ALOX12 ALOX12B ALOX15 ALOX15B ALOX5 ALOXE3 ANGPTL7 ANO6 ARRDC3 ASNS ATF3 ATF4 ATG13 ATG16L1 ATG3 ATG4D ATG5 ATG7 ATM ATP5MC3 ATP6V1G2 AURKA BACH1 BAP1 BECN1 BID BMAL1 BNIP3 BRD4 CA9 CAPG CARS1 CAV1 CBS CD44 CDKN1A CDKN2A CDO1 CEBPG CHAC1 CHMP5 CHMP6 CISD1 CISD2 CS CXCL2 CYBB DDIT3 DDIT4 DNAJB6 DPP4 DRD4 DRD5 DUOX1 DUOX2 DUSP1 EGFR EGLN2 EIF2AK4 EIF2S1 ELAVL1 EMC2 ENPP2 EPAS1 FADS2 FANCD2 FBXW7 FH FLT3 FTH1 FTL FTMT G6PD GABARAPL1 GABARAPL2 GABPB1 GCH1 GCLC GDF15 GLS2 GOT1 GPT2 GPX2 GPX4 HAMP HAVCR1 HBA1 HELLS HERPUD1 HIC1 HIF1A HILPDA HMGB1 HMOX1 HNF4A HRAS HSD17B11 HSF1 HSPA5 HSPB1 IDH1 IFNG IL33 IL6 IREB2 ISCU JDP2 JUN KEAP1 KLHL24 KRAS LAMP2 LONP1 LPCAT3 LPIN1 LURAP1L MAFG MAP1LC3A MAP3K5 MAPK1 MAPK14 MAPK3 MAPK8 MAPK9 MIOX MT1G MT3 MTDH MTOR MUC1 MYB NCF2 NCOA4 NF2 NFE2L2 NFS1 NGB NNMT NOS2 NOX1 NOX3 NOX4 NOX5 NQO1 NRAS OTUB1 OXSR1 PANX1 PCK2 PEBP1 PGD PHKG2 PIK3CA PLIN2 PLIN4 PML PRDX1 PRDX6 PRKAA1 PRKAA2 PROM2 PSAT1 PTGS2 RB1 RELA RGS4 RIPK1 RPL8 RRM2 SAT1 SCD SCP2 SELENOS SESN2 SETD1B SIRT1 SLC1A4 SLC1A5 SLC2A1 SLC2A12 SLC2A14 SLC2A3 SLC2A6 SLC2A8 SLC38A1 SLC3A2 SLC40A1 SLC7A11 SLC7A5 SNX4 SOCS1 SP1 SQSTM1 SRC SRXN1 STAT3 STEAP3 STMN1 TF TFAP2C TFR2 TFRC TGFBR1 TLR4 TMBIM4 TNFAIP3 TP53 TP63 TRIB3 TSC22D3 TUBE1 TXNIP TXNRD1 UBC ULK1 ULK2 VDAC2 VEGFA VLDLR WIPI1 WIPI2 XBP1 YWHAE YY1AP1 ZEB1 ZFP36 ZFP69B ZNF419
Column: Table7.XLSX-Sheet1-Ferroptosis_related_259_genes
Caption: Click here for additional data file

Genes (533): AAK1 ABCA1 ABCG1 ABL1 ACACB ACAN ACAT2 ACKR2 ACKR4 ACTA1 ACTA2 ACTB ACTC1 ACTG1 ACTG2 ACTMAP ACTN4 ADAMTS3 ADAMTS6 ADM ADORA2B AFAP1L1 AKR1B10 ALDOC ALKBH3 ALKBH8 ANGPT1 ANKRD1 ANKRD37 ANXA2 AP1AR APBA3 APOBEC3D APOL6 AQP1 AQP11 AR ARHGAP26 ARHGDIB ARL4C ARLN ARSG ASPHD2 ATF3 AXIN1 B3GALT2 BCL2L1 BEND6 BEND7 BEX2 BHLHE41 BMAL1 BMP2 BMP4 BMP6 BORCS8 BTG1 C3orf18 C5orf46 C8orf48 CABLES1 CALCRL CALD1 CALHM5 CARD6 CASP1 CASP5 CAVIN2 CCDC146 CCDC171 CCDC8 CCDC80 CD248 CDC14B CDR2L CDYL CEMIP CENPP CERS6 CFAP221 CFAP263 CGNL1 CHMP6 CHPF2 CHRNB1 CIMAP1C CLDN1 CLEC2D CLIP2 CMBL CMKLR2 CNN1 CNST COL1A1 COL3A1 COX20 COXFA4L2 CPA4 CPEB4 CPS1 CPSF4 CREB5 CRYL1 CSF1 CSNK2A2 CSRP2 CTH CTHRC1 CUBN CYB561 DCAF10 DDIT3 DDX19B DDX60 DENND5B DEPP1 DEPTOR DHCR24 DIO2 DIP2C DIPK1A DIRAS3 DNAJB5 DNAJC1 DOCK9 DTWD2 DUS4L DYNLL1 DYNLRB2 EAF2 EBP EDARADD EDN1 EFNB2 EGFR EGR1 EGR2 EIF4E3 ELAPOR2 EML4 ENG EPHB3 ERG ERG28 ERICH2 ERN1 ESM1 ETV5 EVI2A EWSR1 EXOC3 FABP3 FADS2 FAM110B FAM120C FAM124A FAM220A FANCE FANCG FASN FAXDC2 FBLN5 FDPS FEM1C FGF14 FGF2 FGF7 FGL2 FHL1 FILIP1L FKBP14 FLYWCH1 FMO3 FUCA1 FYN GADD45A GADD45G GALNT1 GALNT2 GAMT GAP43 GAREM1 GATAD1 GBP1 GCHFR GDF15 GDF6 GJA1 GLIPR1 GMFB GPER1 GPT2 GRAMD2B GRB10 GRK3 GTF2IRD1 GTPBP2 GUCY1A2 GULP1 GYS1 GZMK HERC3 HEYL HLF HMGCR HMGCS1 HNRNPA2B1 HNRNPM HPS5 HRK HSBP1L1 HSF1 HSPB7 HTR2A ID1 ID2 ID3 ID4 IDH1 IDI1 IFIT2 IFT70A IGF1 IGFBP3 IGFBP5 IL16 IL33 INIP INMT INO80C INSIG1 INTS15 IRAK3 IRF1 IRF2BP2 IRS1 ITGA4 JAK2 JUNB KCNA1 KCNAB1 KCNMB1 KIF13B KITLG KIZ KLF11 KLF15 KLF2 KRT18 LAMC2 LANCL2 LAYN LDHA LDLR LEMD2 LHFPL2 LHX9 LIAS LMO7 LOXL3 LPCAT4 LRRC17 LRRC20 LRRC32 LRRC47 LRRC8D LRRN4CL LUM LUZP2 LZTS3 MAB21L1 MAFG MAK MAP2 MAP2K6 MBD4 ME2 MECOM MEDAG MEX3D MFHAS1 MGP MKNK2 MSC MSMO1 MT-ATP6 MT-ATP8 MT-CO1 MT-CO2 MT-CO3 MT-CYB MT-ND1 MT-ND3 MT-ND4 MT-ND6 MT1A MT1E MT1HL1 MT1M MT1X MT2A MVD MXD1 MYC MYH10 MYL4 MYL6 MYOZ2 N4BP2 NANOS1 NCALD NCKAP5 NFIL3 NHSL1 NINJ1 NINJ2 NKD1 NOTCH1 NOX4 NPR3 NPTN NRK NRP2 NRXN3 NSMAF NXT2 OGN OLAH OLFML2A OLR1 OMD ORC6 OSBPL3 OSBPL6 OSGIN1 OXCT1 OXTR P2RX7 P3H2 P4HA1 PACC1 PARD3 PARD6B PBRM1 PCDH17 PCSK6 PDE4C PDK4 PDLIM5 PEG10 PELI3 PER2 PGAM2 PGK1 PHACTR4 PIM1 PITX2 PKNOX2 PLAC9 PLAT PLCXD3 PLD1 PLIN2 PLN PLS3 PLXND1 PMAIP1 POLR2L POP1 POPDC2 PPARG PPIL6 PPM1H PPP1R14C PPP1R15A PRELID3A PRELP PRIM1 PRKACB PRSS35 PSIP1 PTGIS PTGS1 PTPRO PTX3 PUS1 PWWP2B PYCARD RAB33A RAB39B RALA RAPGEF5 RASGRP3 RASSF2 RBBP8 REXO4 RGS20 RGS4 RGS5 RGS7 RIMS3 RIPK2 RMND1 RNF135 RNF182 RNF187 RNF19B RPS26 RRAS2 RRS1 RTP4 RXFP1 S100A10 SALL2 SAMD12 SAMHD1 SAP30L SCD SCGB3A2 SCN8A SCRG1 SEMA3A SH3RF1 SIK3 SLC12A8 SLC15A3 SLC22A15 SLC31A2 SLC3A2 SLC40A1 SLC43A3 SLC6A9 SLC7A11 SLCO6A1 SMCO3 SNX9 SORBS2 SOX13 SPACA6 SPATA4 SPDL1 SPINK1 SPON2 SPSB1 SQLE SRD5A3 SRGAP1 SRXN1 STARD4 STARD5 STK33 STK38L STOX2 SULF1 SUPV3L1 SYBU SYNE3 SYNM SYNPO2 TAGLN TARBP1 TBC1D2B TBC1D31 TBL1X TCEA3 TCEAL1 TCP10L TENT5C TET1 TGFB3 TGFBR3 TGM2 THAP10 THEM6 THEMIS2 TIMP1 TINAGL1 TLE1 TLN2 TLR4 TM4SF1 TMEM268 TMEM38B TMEM71 TMT1A TNFRSF11B TNNT2 TOP1MT TOX2 TP53BP2 TPM2 TRIB3 TRIM16 TRIM65 TRIM8 TSGA10 TSLP TSPAN8 TTC39C TUBA1A TUBA1B TUBB6 TXLNB TXNIP TYSND1 UBA2 UBE3D UBQLN2 UGP2 USP53 VCL WDSUB1 WFDC3 WHRN WNT5A XPO6 ZBTB21 ZC3H6 ZDHHC13 ZDHHC15 ZNF17 ZNF211 ZNF213 ZNF319 ZNF354A ZNF354B ZNF468 ZNF483 ZNF496 ZNF581 ZNF598 ZNF618 ZXDB
Column: Table4.XLSX-line_B-The_mRNA_expression_data_of_line_B
Caption: Click here for additional data file

Genes (634): ABCA5 ABCD3 ACAT2 ACD ACKR4 ACTA1 ACTA2 ACTB ACTG2 ACVR1 ADAM10 ADAM20 ADORA2B AGAP3 AIMP1 AK1 AK4 AKAP8L AKR1C3 ALKBH3 ANGPTL4 ANKHD1 ANKRD1 ANP32E AP1AR AP5S1 APEX2 APOBEC3D AREL1 ARHGAP24 ARHGDIB ARID5A ARL4C ARLN ARSK ATF3 ATF4 ATG101 ATPSCKMT ATXN2L AXL BACH1 BCAR3 BCL2 BCL2L1 BDNF BEND6 BHLHE40 BICC1 BIRC3 BLVRB BMP4 BMPR1A BNIP3 BNIP3L BORCS7 BTG1 BTN2A1 BUD13 C18orf21 C1orf198 C1orf35 C2orf68 C5orf34 C5orf46 C6orf120 C9orf72 CA3 CAB39L CADPS2 CALHM5 CASP2 CASTOR2 CAVIN2 CAVIN3 CCDC112 CCDC59 CCDC6 CCDC80 CCL11 CCN5 CCNG2 CCNL1 CD248 CD44 CD59 CDH11 CDH2 CDKL5 CDKN2AIP CDKN2B CEBPB CEBPG CEMIP CEP162 CEP95 CERS6 CGRRF1 CHCHD3 CHMP1A CHMP6 CHRNB1 CHST7 CLDN11 CLK1 CNN1 CNOT12 CNPY4 COASY COBLL1 COL15A1 COL1A1 COL1A2 COL21A1 COL3A1 COL5A1 COL6A3 COX20 COXFA4L2 CPA4 CPEB2 CPEB4 CPSF4 CREB5 CREBRF CRISPLD2 CRTC3 CSRP2 CSTF2T CTH CTNNB1 CTSA CTSH CYSTM1 DAPP1 DDIT3 DDIT4 DDX19B DEPP1 DIPK1A DIPK2A DIRAS3 DKK1 DNAJB1 DPH7 DR1 DUSP1 DYNLT3 E2F7 EAF2 EDARADD EFNA5 EIF1 EIF1B EIF4EBP2 ELAPOR2 ELN EMILIN1 EML4 ENG ENO1 ENOPH1 EOLA1 ERG ERN1 ESM1 ETS1 ETV5 EXOSC5 EXT1 F2R F3 FAABTP FAM110B FAM24B FARS2 FAXDC2 FBN2 FEM1C FGF2 FGF7 FIGN FKBP14 FKBP4 FKBP9 FMO2 FOXK1 FOXO3 FZD2 GADD45A GALM GALNT1 GAMT GBP1 GCHFR GDF15 GDF6 GEM GGCX GJA1 GLIPR1 GLIPR1L2 GLIPR2 GNA13 GNA14 GNG2 GPAA1 GPCPD1 GPRC5C GRB10 GTF3C6 GULP1 H2BC5 HDAC8 HERPUD1 HES1 HEYL HILPDA HLX HMGB2 HMGCS1 HMOX1 HNRNPA2B1 HNRNPM HRK HSPA4L HSPA5 HTR2B IFI6 IFIT2 IFRD1 IGF1 IGFBP5 INAFM2 INKA2 INMT IRAG1 IRF1 IRF2BP2 IRS1 IRS2 ITGA5 ITPKB ITPRIP JAG1 JMJD6 JUN KAT8 KCNAB1 KCNK15 KCTD21 KDSR KIF13B KITLG KIZ KLF11 KLF6 KLF9 KLHDC3 KNSTRN KRT18 LANCL2 LDAH LDB2 LDHA LDLR LEP LHFPL2 LIAS LIN7A LMO7 LRRC17 LRRC32 LSM10 LTAP1 LURAP1L LYRM2 MAD2L1 MAML2 MAP2 MAP2K3 MAP3K13 MAP3K5 MARCKS ME2 MECOM MED30 MEF2D MEIS1 MEST METTL23 MFAP2 MFF MFHAS1 MICA MICAL2 MIIP MITF MKNK1 MKNK2 MN1 MOB2 MPHOSPH6 MRC2 MRI1 MRPS30 MSANTD2 MSANTD3 MSC MSL2 MSRB1 MT-ATP8 MT-CO1 MT-CO2 MT-CO3 MT-CYB MT-ND1 MT-ND3 MT-ND4 MT-ND6 MT1A MT1E MT1F MT1G MT1M MT1X MT2A MTHFD2 MTSS1 MXD1 MXRA5 MYC MYH10 MYLIP MYOZ2 NAMPT NAV1 NCKAP5 NDUFAF1 NEDD9 NFIL3 NFKBIA NFKBIZ NGF NID2 NOAZFP NOCT NPRL2 NPTN NR1D1 NR1D2 NR2C2AP NRG1 NRK NRXN3 NSMAF NSMCE2 NT5DC2 NTF3 NTHL1 NTMT1 NXT1 NXT2 OGFOD3 OMD OSER1 OSGIN2 OSR2 OTUD1 P4HA1 PAFAH1B2 PAGR1 PALMD PANK2 PARD3 PATL1 PCDH9 PDGFRA PDK2 PEDS1 PELI1 PENK PET100 PEX13 PFDN2 PGK1 PGRMC2 PHF23 PHLDB1 PIAS2 PIGN PIM1 PIM3 PINX1 PIP4P2 PKM PLAC9 PLAT PLIN2 PLN PLOD2 PLPPR4 PLXNA4 PMAIP1 PMM1 PMS1 PODN POFUT4 POLB POLR1D POLR2L POP1 POP7 PPARG PPIC PPIL6 PPP1CA PPP1R12B PPP1R15A PPP1R3C PPP2R1B PRELP PRIM1 PRSS23 PTGIS PTGS1 PTP4A1 PTX3 PXMP4 RAB33A RAB9B RABGGTB RALA RAPGEF5 RASSF2 RASSF8 RASSF9 RBM43 RCAN1 RCL1 RDH10 REEP3 RFNG RGS10 RGS16 RGS20 RGS4 RHEB RIN2 RIPK2 RMDN1 RMND1 RND3 RNF113A RNF114 ROR1 RPAIN RPF2 RPIA RPL22L1 RPL7A RPLP2 RPN2 RPS21 RRAGD RREB1 RTCA RTL8C RTTN RUNX1 RYBP SAMD4A SAMD9 SAT1 SCD SCUBE3 SDHAF1 SEC22B SELENBP1 SERINC5 SERPINE2 SERPINH1 SETBP1 SETD4 SGF29 SH3RF1 SIAH1 SIAH2 SIK2 SKA2 SKIL SLAIN2 SLBP SLC12A8 SLC16A2 SLC16A4 SLC22A15 SLC25A38 SLC26A2 SLC35E2B SLC3A2 SLC40A1 SLC41A2 SLC44A2 SLC71A2 SLCO3A1 SLCO6A1 SLIT2 SLMAP SLN SMARCAD1 SMG9 SMIM29 SNRNP35 SNRPA1 SNX24 SPA17 SPATA13 SPCS3 SPDL1 SPINK1 SPIRE1 SPON2 SPRYD4 SPSB3 SPTAN1 SPTSSA SRRT SRSF6 SRXN1 ST7 STAM STK17B SULF1 SUPT3H SUPV3L1 SYNGR1 SYNJ2BP SYNPO2 TAF1A TAF1D TATDN3 TBC1D15 TBC1D22B TBX3 TCEA3 TCEAL1 TCEAL3 TCP10L TENT4B TEX10 TGDS TGFB2 TGFB3 TGIF1 THBS1 THBS3 TIMM9 TIMP3 TMEM138 TMEM14A TMEM38B TMEM98 TMLHE TMT1A TMTC3 TNFAIP3 TNFRSF11B TNS1 TP53BP2 TPI1 TPK1 TRAM2 TRIB2 TRIB3 TRIM11 TRIM16 TRIM23 TRIM8 TRIP10 TRNT1 TSC22D3 TSLP TSPAN31 TSPYL1 TTLL7 TUBA1A TUBB6 TUBE1 TXNIP UACA UBA2 UBC UBE3D UBIAD1 UBQLN1 UHRF2 UIMC1 UQCC6 USP36 USP53 UVRAG VAMP4 VASP VMP1 VPS26B VPS45 WAC WDR33 WDR77 YARS1 YPEL2 ZBTB10 ZBTB2 ZBTB21 ZC3H6 ZC3HAV1L ZCCHC7 ZFP36 ZFP36L1 ZMYND8 ZNF223 ZNF25 ZNF331 ZNF354A ZNF385D ZNF581 ZNF587B ZNF593 ZNF622 ZNF655 ZNF670 ZNFX1 ZRANB1
Column: Table6.XLSX-line_E-The_mRNA_expression_data_of_line_E
Caption: Click here for additional data file

Genes (1576): AARS1 ABCG1 ABHD13 ABHD14B ABL1 ACAP2 ACKR3 ACKR4 ACOX1 ACOX3 ACSL3 ACTA1 ACTA2 ACTB ACTBL2 ACTC1 ACTG2 ACTN4 ACTR1A ACTR1B ACVR1 ACVR2A ACYP1 ADAM10 ADAM33 ADAMTS12 ADCK2 ADPRM AFAP1 AFF4 AFG3L2 AGAP3 AGO1 AHCTF1 AHR AIMP1 AK1 AK3 AK4 AK5 AKAP1 AKAP5 ALDH1B1 ALDH3A2 ALG13 ALG14 ALG8 ALKBH2 ALKBH3 AMZ1 ANG ANKRD1 ANP32B ANP32E ANXA2 AOPEP AP1AR AP1G1 AP3M1 AP5S1 APOL2 AQP11 ARFGEF1 ARFGEF2 ARGLU1 ARHGAP10 ARHGAP17 ARHGAP24 ARHGAP26 ARHGAP28 ARHGAP5 ARHGDIB ARHGEF2 ARHGEF7 ARID5A ARIH1 ARL4A ARL4C ARL5B ARLN ARMCX1 ARPC1A ARPC1B ARPC4 ARRDC2 ARRDC3 ARSB ARSK ART4 ASB5 ASL ATF1 ATF3 ATF4 ATG14 ATL2 ATOSA ATOSB ATP11B ATP6V0D1 ATPSCKMT ATXN2L AUH AVIL AVL9 AVPI1 AXIN1 AXL B3GALT6 B3GLCT B9D1 BACH1 BAG1 BAG3 BASP1 BAZ1A BAZ1B BBS12 BBS2 BCAR3 BCDIN3D BCL2 BCL2L1 BCL2L11 BCL2L2 BCL6 BCL7A BDNF BEND6 BET1L BHLHE40 BHLHE41 BICC1 BICD2 BIN3 BIRC3 BLCAP BLOC1S1 BLTP1 BLVRB BLZF1 BMAL1 BMP2 BMP4 BMP6 BNIP3 BNIP3L BOD1 BOD1L1 BORCS7 BRAF BRAP BRI3 BRMS1 BRPF1 BTG1 C11orf24 C11orf96 C15orf61 C18orf21 C1GALT1C1L C1orf198 C1orf21 C21orf91 C2orf68 C5orf15 C5orf34 C5orf46 C6orf62 C7 C8orf48 C9orf72 C9orf85 CABLES1 CACUL1 CALD1 CALHM2 CALHM5 CALM2 CAP1 CAPN1 CAPZA1 CARD16 CARD6 CASP1 CASTOR2 CAVIN1 CAVIN2 CBLB CBR3 CBX4 CBX5 CBX6 CCBE1 CCDC112 CCDC122 CCDC146 CCDC171 CCDC190 CCDC191 CCDC28A CCDC59 CCDC6 CCDC8 CCDC80 CCDC81 CCL11 CCL26 CCNB1IP1 CCNC CCND3 CCNG2 CCNL1 CCNYL1 CD14 CD55 CD58 CD59 CD99L2 CDC14B CDC23 CDC34 CDC42EP3 CDCA7L CDH11 CDH2 CDK17 CDK19 CDKN1A CDKN2AIP CDKN2B CDKN2D CDYL CEBPB CEBPD CEBPG CEMIP CENPQ CEP120 CEP152 CEP290 CEP57 CEP68 CEP85L CERS6 CETN2 CFAP410 CFAP57 CFL1 CH25H CHCHD3 CHCHD4 CHD1 CHIC2 CHID1 CHMP6 CHPT1 CHST14 CHST7 CHSY3 CIPC CLCN3 CLDN18 CLEC2B CLK1 CLK3 CLK4 CLMN CMBL CMC1 CMTM8 CNN1 CNN2 CNN3 CNTLN CNTRL COBLL1 COL1A1 COL1A2 COL4A5 CORO1B COTL1 COX20 COXFA4L2 CPA4 CPEB2 CPEB4 CPM CPNE8 CPSF6 CREB5 CREBRF CREG2 CRIM1 CRIPT CRPPA CRTC2 CRTC3 CRY2 CRYAB CSAD CSGALNACT2 CSNK2A1 CSNK2A2 CSRNP2 CSRP1 CSRP2 CSTF2T CTBP1 CTH CTNNB1 CTPS1 CTSH CTTN CUL9 CXXC1 CYP20A1 CYP2U1 CYRIA DAPP1 DBNL DCAF10 DCAF13 DCAF16 DCBLD2 DCP1B DDAH1 DDIT3 DDIT4 DDX19B DDX6 DEDD2 DEGS1 DENND2B DENND4C DENND5B DEPP1 DGCR8 DHPS DHX36 DHX40 DIP2B DIPK1A DIPK2A DIRAS3 DKK1 DLGAP4 DMAC2L DNAAF10 DNAJB1 DNAJB2 DNAJC1 DNAJC14 DNAJC16 DNAJC6 DNAL4 DOCK7 DOCK9 DOK4 DOLK DPF3 DPT DPYD DRAM1 DRC10 DRC9 DTNBP1 DUSP1 DUSP10 DUSP6 DYM DYNLT3 DYRK1A E2F7 EBPL ECE2 EDARADD EDEM3 EDIL3 EDN1 EDNRA EFCAB7 EFR3A EGFR EHD2 EHD3 EID1 EIF1B EIF2B2 EIF4E EIF4EBP2 EIF5A EIF5A2 ELAPOR1 EMC8 EMILIN1 EML3 EML4 ENG ENO1 ENOPH1 ENOSF1 ENPP1 ENTPD1 ENTPD7 EPM2AIP1 ERG ERGIC2 ERICH2 ERN1 ERO1A ESM1 ETFBKMT ETS1 ETS2 ETV1 ETV5 EVI2A EWSR1 EXOC1 EXOG EXOSC5 FAABTP FAAP20 FABP3 FABP4 FADS2 FAF1 FAM107B FAM110B FAM120A FAM171B FAM184B FAM199X FAM20C FAM220A FAM24B FAM50B FANCE FANCL FARS2 FASTKD3 FASTKD5 FAXDC2 FBN2 FBXL2 FEM1C FGF1 FHIP2A FICD FILIP1 FILIP1L FIP1L1 FKBP14 FKBP1A FKBP2 FKBP4 FKTN FLOT2 FMNL2 FNBP4 FNDC1 FOS FOXC1 FOXJ2 FOXO3 FOXO3B FRMD8 FSD1L FUBP1 FUS FXYD6 FYN FZD4 GAB2 GADD45A GALK2 GALM GAP43 GAREM1 GART GAS2L3 GAS6 GATA4 GATC GBP1 GCFC2 GCH1 GCHFR GDF15 GDNF GEM GET1 GGCX GHDC GIGYF1 GIMAP2 GLIPR1 GLIPR2 GLTP GMFB GMPPB GNA13 GNAT2 GNG11 GNG2 GNL3L GNPNAT1 GOLGA1 GOLGA3 GOLGA8B GOSR2 GPAA1 GPATCH4 GPCPD1 GPD2 GPHN GPLD1 GPR137B GPR22 GPRC5B GPRC5C GRAMD2B GRB10 GSPT2 GSTM4 GTF2IRD1 GTF3C6 GZF1 H1-2 H1-3 H2BC21 H2BC5 H3-5 H4C5 H6PD HAPLN1 HAS2 HAUS3 HBP1 HDAC8 HEBP1 HECTD1 HELLS HES1 HEXB HEY1 HEY2 HEYL HIF1AN HIGD1A HILPDA HIP1 HLX HMGA2 HMGB2 HMGXB4 HNRNPA0 HNRNPA2B1 HNRNPAB HNRNPLL HNRNPM HNRNPR HOMEZ HOXB3 HPS5 HSBP1L1 HSD11B1 HSF1 HSP90AA1 HSPA4L HSPA6 HSPA8 HSPB2 HSPB7 HSPBAP1 HSPH1 ID1 IDH1 IFI16 IFI35 IFIH1 IFIT2 IFIT3 IFRD1 IFT80 IFT81 IGFBPL1 IL15 IL7 ING1 ING2 ING3 INIP INKA2 INMT INSIG1 INTS15 INTS8 IPO11 IRAG1 IRF2BP2 IRGQ IRS1 IRS2 ITFG2 ITGB1 ITPA ITPKB ITPRIP ITSN2 JAG1 JAK2 JAK3 JUN KAT2B KATNA1 KBTBD3 KCMF1 KCNAB1 KCND3 KCNE4 KCNS3 KCTD10 KCTD20 KCTD3 KDELR3 KDM4A KDM7A KDSR KHDRBS3 KIAA0040 KIAA1191 KICS2 KIT KITLG KLF10 KLF11 KLF12 KLF15 KLF16 KLF4 KLF6 KLHDC10 KLHDC3 KLHL12 KLHL18 KLHL30 KMT2A KPNA6 KRABD1 KRT18 KSR1 KYAT1 L3MBTL2 L3MBTL3 LAMTOR1 LANCL2 LASP1 LATS1 LAYN LCMT2 LDB2 LDHA LETM1 LGALS3 LHFPL2 LIAS LIG4 LIMA1 LIN37 LIN7A LIPT1 LMNA LMO4 LMOD1 LOC105379554 LOC107984142 LONRF1 LRATD2 LRIG3 LRMDA LRP11 LRRC17 LRRC20 LRRC32 LRRC37B LRRC58 LRRC8D LRRFIP2 LRRK2 LRTOMT LSM14B LTAP1 LTBP3 LURAP1L LUZP1 LUZP2 LXN LYRM2 LYRM7 M6PR MAGEH1 MAGOHB MAGT1 MAK MAK16 MALT1 MAML2 MAP2 MAP2K3 MAP2K5 MAP2K6 MAP3K13 MAP3K5 MAP4K4 MAPK12 MARCKS MARVELD1 MAST2 MASTL MBLAC2 MBP MCL1 MCM6 MCMBP MDN1 ME2 MECP2 MED17 MED30 MED31 MEGF6 METTL1 METTL25B METTL2B MEX3C MFAP2 MFHAS1 MGAT1 MICA MICU3 MIIP MIMS1 MITF MKNK2 MKRN1 MLH3 MLLT11 MNT MOB2 MORF4L2 MPHOSPH6 MPRIP MRFAP1L1 MRPL12 MRPL28 MRPL34 MRPL44 MRPL58 MRPS2 MRPS30 MRPS7 MRTFB MRTO4 MSANTD3 MSL1 MSRB1 MSRB3 MT-ATP6 MT-ATP8 MT-CO1 MT-CO2 MT-CO3 MT-CYB MT-ND1 MT-ND2 MT-ND3 MT-ND4 MT-ND6 MT1A MT1B MT1E MT1F MT1X MT2A MTA1 MTCH2 MTERF1 MTHFD2 MTMR3 MTSS1 MTUS1 MXD4 MXI1 MXRA5 MYC MYG1 MYH10 MYL12B MYL4 MYL6 MYL9 MYLIP MYLK MYOZ2 N4BP2L1 NAA16 NABP1 NAMPT NAT1 NCK2 NCKAP5 NCOA1 NCOA2 NCOA7 NEK3 NELFA NEXN NF2 NFE2L2 NFIL3 NFKBIA NFKBIB NFKBIE NFKBIZ NFS1 NFU1 NFYC NGF NHLRC2 NIPSNAP3A NISCH NKD1 NME6 NMI NOA1 NOB1 NOL3 NOX4 NPC1 NPM3 NPTN NR1D1 NR1D2 NR1H2 NR2C2AP NR3C1 NR3C2 NR4A1 NRAS NREP NRG4 NRK NRXN3 NSD3 NSMAF NSMCE2 NT5C3A NT5DC3 NTF3 NTHL1 NTM NUDT16 NUDT19 NUDT22 NUP153 NUPR1 NUTF2 OGA OLAH OLFML3 OMD OPA3 OPCML ORAI2 ORMDL2 OSBPL6 OSER1 OSGEP OSGIN1 OSGIN2 OTUD1 OTUD4 OXCT1 P2RX7 P3H2 P3H3 P3H4 P4HA1 PAFAH1B2 PAIP1 PANK3 PAPPA PARD3 PARD3B PARP1 PARP6 PATL1 PAXBP1 PBLD PBRM1 PBX3 PCBD2 PCCA PCDH10 PCGF1 PCNX1 PDCD6 PDCL PDCL3 PDE4B PDE7A PDGFA PDGFC PDGFRA PDHB PDIA6 PDK4 PDLIM5 PDLIM7 PDS5A PEDS1 PEG10 PENK PER1 PEX11B PGAM1 PGAM2 PGAP2 PGAP4 PGK1 PGM3 PGPEP1 PHACTR2 PHF13 PHF21A PHF3 PHIP PHKB PHLDA1 PHLDB1 PHLPP1 PHPT1 PHYH PIGM PIK3IP1 PIM1 PIM3 PINX1 PIP4P2 PITPNC1 PKDCC PKIB PKM PLA2R1 PLAAT4 PLAC9 PLAT PLCB4 PLCL1 PLD1 PLEC PLEKHA3 PLEKHA5 PLEKHF1 PLEKHF2 PLEKHO1 PLIN2 PLK3 PLN PLPPR4 PLS3 PLXNA4 PMM1 PMM2 PNPLA2 PNPO PNRC1 POFUT4 POLB POLR3B POP1 POP4 POP5 POPDC2 PPFIBP2 PPIL1 PPM1D PPM1K PPP1CA PPP1R12B PPP1R15A PPP2R1B PPP2R5E PRCP PRDM2 PRELP PRKACB PRKCE PRKCI PRRT2 PRSS35 PSAT1 PSIP1 PTCD3 PTGES PTGIR PTGIS PTHLH PTK7 PTP4A1 PTPN11 PTPN13 PTPRS PTX3 PUS7L PXMP4 PXYLP1 PYCARD QSER1 R3HDM4 RAB11FIP1 RAB14 RAB22A RAB32 RAB33A RAB36 RAB3B RAB9B RABGGTB RAD54B RAD9B RAI2 RALA RAMAC RANBP6 RANBP9 RAP2C RAPGEF5 RARG RARRES2 RASA2 RASSF2 RASSF5 RASSF8 RB1 RB1CC1 RBAK RBBP4 RBBP6 RBM12 RBM33 RBM43 RBM44 RBM4B RCAN1 RCAN2 RCOR3 RDH10 REEP3 REPS1 RERE RETREG1 REV1 REV3L REXO4 RFLNB RFX5 RFX7 RGMB RGS16 RGS5 RGS7BP RHOG RIMOC1 RIN2 RIPK2 RIPOR1 RMC1 RMDN1 RMND1 RND3 RNF113A RNF114 RNF121 RNF130 RNF135 RNF139 RNF150 RNF182 RNF187 RNF214 RNF38 RNF44 RNF8 RNFT1 ROCK2 RP9 RPAIN RPF2 RPL39L RPL7L1 RPN2 RPS2 RRAGC RRAS2 RREB1 RRM2B RRP7A RSPH3 RSRC2 RTL10 RTL8B RTL8C RTP4 RUNX1T1 RUNX2 RUSC1 RUVBL1 RYBP S100A10 S1PR2 SAC3D1 SAFB2 SAMD4A SAMD8 SAMD9 SAMD9L SAP130 SAR1A SASH1 SAT1 SAV1 SBNO1 SCARF2 SCN8A SCUBE3 SDHC SEC22B SEC24B SECISBP2 SELENBP1 SELENOP SELENOT SEMA5A SENP5 SENP6 SERINC5 SERPINA3 SERPINE1 SERPINF1 SERTAD2 SERTAD4 SESN1 SESTD1 SETD2 SETD5 SETDB2 SF3A1 SF3A2 SGCD SGF29 SGPL1 SGSM2 SH3RF1 SHOX2 SIAE SIAH2 SIK2 SIRAL1 SIRT1 SKA2 SKIC8 SKIL SLAIN2 SLBP SLC12A2 SLC12A8 SLC16A2 SLC17A5 SLC19A2 SLC20A1 SLC22A15 SLC25A20 SLC25A28 SLC25A29 SLC25A33 SLC25A38 SLC25A4 SLC25A40 SLC25A43 SLC26A11 SLC2A1 SLC2A4 SLC2A4RG SLC30A1 SLC30A4 SLC35A4 SLC35B4 SLC35D1 SLC35E2B SLC35E3 SLC35F5 SLC38A9 SLC39A9 SLC3A2 SLC40A1 SLC41A2 SLC43A3 SLC6A6 SLC7A7 SLC9A9 SLCO6A1 SLFN11 SLFN12 SLFN5 SLK SLN SMARCA2 SMARCC1 SMC6 SMCHD1 SMG1 SMG7 SMG8 SMIM12 SMIM29 SMNDC1 SMOX SMU1 SMUG1 SMYD3 SNAP23 SNAPC1 SNAPC2 SNRNP25 SNX5 SNX9 SOCS4 SOD2 SORBS2 SORT1 SP1 SPACA6 SPARCL1 SPATA18 SPATA4 SPATA7 SPCS3 SPG21 SPINK1 SPON2 SPRED1 SPRED2 SPRY2 SPRYD4 SPSB3 SPTSSA SQLE SQOR SRA1 SRBD1 SRGAP2 SRGAP2C SRP9 SRPX2 SRRM2 SRSF4 SRSF5 SRSF6 SRXN1 SS18 SSR1 ST3GAL3 ST6GAL2 STAG2 STARD5 STC1 STC2 STK17B STK24 STK38L STMP1 STRN STX2 STXBP1 SULF1 SULT1E1 SUPT5H SUPV3L1 SUZ12 SYF2 SYNDIG1 SYNE2 SYNJ2BP SYNPO2 SYTL5 TAB2 TAF1D TAGLN TARDBP TARS3 TASP1 TBC1D12 TBC1D15 TBC1D22B TBC1D24 TBC1D31 TBL1X TBL1XR1 TBX19 TBX3 TCEA3 TCEAL1 TCF12 TCP10L TCTA TDP2 TEAD2 TEFM TEKT4 TENT4B TERF2 TFCP2 TGFB2 TGFB3 TGFBR1 TGFBR3 TGIF1 THAP11 THAP2 THAP3 THAP4 THBS1 THEMIS2 THRA THRAP3 TIMM10B TIMM44 TIMM8B TIMM9 TIMP1 TIMP3 TINAGL1 TJP2 TLE1 TLE3 TLK2 TLN1 TM2D1 TMEM131 TMEM138 TMEM14A TMEM14B TMEM168 TMEM177 TMEM208 TMEM263 TMEM33 TMEM38B TMEM45A TMEM51 TMEM71 TMEM98 TMT1A TMTC1 TMTC3 TMX1 TNFRSF10D TNFRSF11B TNFRSF12A TNIK TNKS TNKS2 TNNT2 TNPO1 TNS1 TOGARAM1 TOP1MT TOPBP1 TOR1AIP2 TP53BP2 TPI1 TPK1 TPM1 TPRA1 TRANK1 TRAPPC1 TRAPPC11 TRAPPC2 TRAPPC8 TRIB1 TRIB3 TRIM11 TRIM24 TRIM33 TRIM4 TRIM59 TRIM8 TRIP10 TRNT1 TRPA1 TSC22D1 TSC22D3 TSLIG3A TSLP TSN TSNAX TSPAN31 TSPAN5 TSPYL1 TSTD3P TTBK2 TTPAL TUBA1A TUBA1B TUBB2A TUBB6 TUBE1 TUSC2 TWIST2 TXLNA TXLNB TXLNG TXNDC16 TXNDC9 UBA2 UBALD2 UBC UBE2D4 UBE2H UBE2N UBE3B UBE4B UBL3 UBQLN1 UBQLN2 UBR3 UBR5 UGGT1 UGP2 UHRF2 UIMC1 UNC119 UNC45A UNK UPF2 UQCC6 USB1 USP1 USP12 USP32 USP36 USP39 USP53 UST UTP18 UVRAG UVSSA VAPB VAT1 VCAM1 VCL VMA21 VMP1 VOPP1 VPS37D VPS39 VPS45 VWA8 WAC WBP2 WDCP WDFY3 WDR4 WDR55 WDR5B WDR73 WDR74 WFS1 WIPF1 WIPI1 WRNIP1 XPO1 XPO7 XRCC4 YARS1 YEATS2 YJU2B YOD1 YPEL2 YPEL4 YWHAB YY1AP1 ZBED6 ZBTB10 ZBTB11 ZBTB2 ZBTB20 ZBTB21 ZBTB4 ZBTB47 ZC3H4 ZC3H6 ZC3HAV1L ZCCHC14 ZCCHC7 ZDHHC12 ZDHHC2 ZDHHC21 ZEB2 ZFAND3 ZFAND5 ZFP3 ZFP36 ZFP36L1 ZFP36L2 ZFPM2 ZHX2 ZMYM3 ZMYM5 ZNF124 ZNF14 ZNF169 ZNF217 ZNF223 ZNF235 ZNF268 ZNF274 ZNF275 ZNF277 ZNF282 ZNF287 ZNF302 ZNF318 ZNF331 ZNF35 ZNF385D ZNF396 ZNF415 ZNF433 ZNF442 ZNF496 ZNF507 ZNF512 ZNF521 ZNF544 ZNF546 ZNF547 ZNF557 ZNF559 ZNF562 ZNF57 ZNF581 ZNF587 ZNF587B ZNF594 ZNF610 ZNF655 ZNF69 ZNF708 ZNF746 ZNF765 ZNF772 ZNF780B ZNF790 ZNF829 ZNG1A ZNG1B ZNRF1 ZPR1 ZRANB2 ZRSR2 ZSCAN16 ZSWIM6
Column: Table5.XLSX-line_D-The_mRNA_expression_data_of_line_D
Caption: Click here for additional data file

Paper: PMC9537618 (part 1 of 2)
